Paper: PMC5442765 (part 1 of 3)
Source: Rummagene, which extracts columns of genes from supplementary tables. Genes are given as human symbols even where the study used another organism, and not in the table's order.

Column: SCT3-6-0748-s004.xlsx-Sheet1-Supplementary_Table_4_Human_Prostate_Luminal_Progenitor_and_Mature_Luminal_Signatures
Caption: Supporting Information  Click here for additional data file
Genes (265): ABCC5, ADAMTSL4, ADGRL3, ANGPTL7, ANKRD35, ANLN, APOC1, APOE, ARHGAP11A, ARHGEF19, ARK2C, ARL4D, ARSI, ASF1B, ASPM, AURKA, AURKB, BCAT1, BCHE, BDKRB2, BIRC5, BLM, BNC2, BUB1, BUB1B, C1QTNF6, CAMK2A, CAPN6, CAPNS2, CCDC78, CCDC8, CCNA2, CCNB1, CCNB2, CDC20, CDC25C, CDC6, CDCA2, CDCA3, CDCA4, CDCA5, CDCA8, CDH13, CDH24, CDT1, CELSR2, CENPA, CENPE, CENPF, CENPM, CEP126, CEP55, CGB7, CIT, CKAP2L, CKS2, CLCA2, CNTN1, COL16A1, COL17A1, COL21A1, COL4A1, COL4A6, COL5A2, COL7A1, COXFA4L2, CRIP2, CSMD3, CYP26B1, CYP2S1, CYP2W1, DEPDC1B, DMKN, DNAJB5, DNMT3B, DSC3, DST, DTL, DUOX1, E2F1, E2F7, EDAR, EDNRA, ELN, ESCO2, EXO1, F2R, FANCA, FAP, FAT2, FBLN1, FBXL2, FHL1, FLRT2, FOXM1, FOXN1, FSCN1, GAL3ST4, GALNT13, GINS1, GINS4, GJA1, GJB5, GLS2, GOLGA8B, GPSM2, GTSE1, HELLS, HMMR, HOXB7, HOXD10, HSPA4L, IGFBP2, IGFBP6, IGFBP7, IL1RAP, IL20RB, IQGAP3, IRF5, ITGB4, JPH2, KCNJ15, KCNJ5, KIF11, KIF14, KIF15, KIF18A, KIF20A, KIF23, KIF24, KIF2C, KIF4A, KIFC1, KIFC2, KLHL3, KNTC1, KRT1, KRT16, KRT17, KRT5, KRTDAP, LEPR, LMNB1, LTBP2, LTBP4, LZTS1, MAD2L1, MAMDC2, MCC, MCM10, MCM2, MCM6, MDGA1, MELK, MKI67, MLLT11, MRGPRF, MTBP, MYBL2, MYO15A, MYOT, NCAPG, NCAPG2, NCAPH, NEK2, NFASC, NKPD1, NOS1, NPEPL1, NRBP2, NRM, NUSAP1, OBSCN, OLFML2A, P2RY2, PADI3, PBK, PCDH7, PCLAF, PCSK1, PHYHIP, PIMREG, PKMYT1, PLCH2, PLD1, PLK1, PLK4, POLQ, PRC1, PRODH, PRTFDC1, PSMC3IP, PTPRQ, PTTG1, RAB38, RACGAP1, RAD51, RAD51AP1, RAD54B, RAD54L, RAPGEFL1, RBM20, RBMS3, RNF128, RRM2, RUMY1, RUMY2, S100A14, S100A2, SACK1B, SACK1C, SACK1D, SCN2B, SEMA3D, SERPINB5, SESN3, SFRP1, SGO1, SGO2, SH3GL3, SHCBP1, SLC20A1, SLC34A1, SLC38A5, SLC8A1, SLITRK6, SMC2, SNCA, SOX15, SPAG5, SPARC, SPATA18, SPRR1B, SRPX, ST3GAL5, ST6GALNAC2, STARD9, SULF1, TACC3, TCF19, THBS2, THBS3, TK1, TMEM40, TNS4, TOP2A, TPX2, TREM2, TRIP13, TROAP, TSPAN7, TTK, TUBG2, TYMS, UBE2C, UBE2T, UHRF1, VAV3, VSNL1, WDHD1, WDR76, WNT10A, ZNF367, ZNF750, ZWINT

Column: SCT3-6-0748-s004.xlsx-Sheet1-Unnamed_1
Caption: Supporting Information  Click here for additional data file
Genes (203): ABCC4, ABHD11, ABHD2, ACADL, ACE, ACP2, ACP3, ADCY1, ADRB1, AFF3, AGT, ALDH1A3, ARFGEF3, ASRGL1, ASTN2, AZGP1, B2M, B3GAT1, BACE2, BANK1, BCAS1, BIK, BMPR1B, C2, CABP4, CACNA2D2, CACNG4, CCK, CD177, CD38, CDC42EP2, CEACAM1, CGN, CGNL1, CHDH, CHI3L2, CHRM1, CHST8, CIB2, CLDN3, CLDN8, CLIC6, CLU, CNTNAP2, COL9A2, CPAMD8, CPB1, CPE, CPM, CPNE4, CRB3, CREB3L1, CRYM, CTNS, CX3CL1, CXCL11, CYP1B1, CYP27A1, CYP2J2, CYP7B1, DLGAP1, DNAH5, DNAH7, DNAH8, DNAJC12, DNALI1, DPP4, DPYS, EEF1A2, ELAPOR1, ELOVL7, EMID1, EPHA10, FAM107A, FAM3B, FAM3D, FBP1, FFAR2, FGFR1, FMO5, FMOD, FOXA1, FOXJ1, FZD8, GABRB3, GABRG3, GALNT17, GJB1, GLB1L3, GMDS, GMPR, GNE, GNG4, GREB1, GUCY1A1, HGD, HLA-DMB, ICA1, IFI6, IQGAP2, KCNJ11, KCNN2, KCNQ1, KIF13B, KIF1A, KIF5C, KLK1, KLK2, KRT8, LCN2, LCP1, LGALS3, LIPH, LMAN1L, LMO7, LRIG1, LTF, MANEAL, MARCKSL1, ME3, MESP1, MLPH, MOGAT2, MSMB, MYL9, NECTIN2, NEFH, NKX3-1, NPTXR, NSUN7, NTNG2, PCDH1, PDE10A, PDE11A, PDE9A, PIGR, PIP, PKNOX2, PNPLA7, POLB, PPARGC1A, PPM1E, PPM1H, PPP1R1B, PRDM8, PTN, PTPRN2, RAB3B, RAB3IP, RASD2, RDH10, REPS2, RET, RHOU, RHPN2, RIC3, RNF157, RTN1, SAA1, SBK1, SERPINA11, SERPING1, SH3BGRL2, SIDT1, SLC14A1, SLC15A1, SLC15A2, SLC18A2, SLC22A4, SLC26A5, SLC2A12, SLC37A1, SLC43A1, SLC44A4, SLC45A3, SLC4A4, SLC6A14, SLC9A2, SMOX, SMPD1, SOCS2, SORD, SPINK1, SPOCK1, ST6GAL1, STEAP2, STEAP4, STXBP6, SV2B, TENT5C, TFF1, TMEFF2, TMEM121B, TMPRSS2, TRIM36, TRPM8, TRPV6, TXNIP, VGLL3, VSIG2, WFDC2, WNT5B, WWC1

Column: SCT3-6-0748-s003.xlsm-WL_DEGs-Unnamed_7
Caption: Supporting Information  Click here for additional data file
Genes (2460): A2ML1, AAAS, AACS, AASDH, AASS, ABCA10, ABCA12, ABCA2, ABCB6, ABCC5, ABCG2, ABHD10, ABHD14A, ABHD14B, ABHD17A, ABHD6, ABLIM1, ABRAXAS1, ABTB3, ACACA, ACACB, ACAD11, ACAP1, ACAP3, ACAT1, ACAT2, ACCS, ACER3, ACKR3, ACKR4, ACLY, ACOT1, ACOT13, ACOT7, ACP5, ACP6, ACP7, ACSL4, ACSS2, ACY1, ADA, ADAM21, ADAMTS13, ADAMTS15, ADAMTS6, ADAMTSL4, ADAMTSL5, ADAP2, ADAT2, ADGRD2, ADGRF3, ADGRF4, ADGRF5, ADGRG1, ADGRL3, ADH5, ADISSP, ADK, ADSS1, ADTRP, AFAP1L1, AGBL2, AGBL5, AGL, AGMAT, AGPAT1, AGPAT4, AGPS, AGRN, AGTRAP, AHCY, AHNAK2, AIFM1, AIFM3, AIG1, AJM1, AJUBA, AK4, AK7, AKIP1, AKR1B10, AKR1B15, AKR7A2, ALAD, ALDH1L1, ALDH1L2, ALDH3A1, ALDH3A2, ALDH3B1, ALDH3B2, ALDH4A1, ALDH7A1, ALDOA, ALDOC, ALG1L2, ALKBH6, ALOX12B, ALOX15B, ALS2CL, AMDHD2, AMMECR1, AMOTL1, AMT, AMZ2, ANAPC11, ANAPC15, ANGPTL7, ANK1, ANKDD1A, ANKRD16, ANKRD18B, ANKRD2, ANKRD29, ANKRD35, ANKRD65, ANKS6, ANLN, ANO10, ANO4, ANO9, ANP32E, ANPEP, ANXA10, ANXA8, ANXA8L1, AOX1, AP1M1, AP1S1, AP1S3, AP2M1, AP2S1, AP3S1, APBB2, APBB3, APEH, APLN, APOBEC3C, APOBEC3H, APOC1, APOE, AQP10, AQP6, ARAP1, AREG, ARHGAP11A, ARHGAP11B, ARHGAP19, ARHGAP22, ARHGAP24, ARHGAP25, ARHGAP40, ARHGAP45, ARHGAP8, ARHGDIB, ARHGEF16, ARHGEF19, ARHGEF39, ARHGEF4, ARHGEF9, ARID3A, ARK2C, ARL2, ARL2BP, ARL3, ARL4A, ARL4D, ARMC12, ARMC9, ARPC1B, ARPC2, ARRDC1, ARSI, ARSK, ARTN, ASCL2, ASF1B, ASIC1, ASPM, ATAD2, ATAD5, ATF6B, ATG10, ATG16L2, ATM, ATOSB, ATOX1, ATP10D, ATP23, ATP2C2, ATP5F1A, ATP5F1D, ATP5IF1, ATP5MC1, ATP5MC2, ATP5MC3, ATP5ME, ATP5MJ, ATP5PD, ATP5PF, ATP8B3, ATRN, AUNIP, AURKA, AURKB, AVPI1, B3GNT4, B3GNT5, B3GNT9, B4GALNT4, B9D1, BACE1, BAG2, BAIAP2, BASP1, BBOX1, BBS2, BCAS4, BCAT1, BCAT2, BCHE, BCKDHB, BCL11B, BCL7C, BCO2, BCS1L, BDH1, BDKRB1, BDKRB2, BDNF, BEX3, BFSP1, BGN, BICD2, BIRC5, BIVM, BLM, BLMH, BLVRB, BMP1, BMP2K, BMP7, BNC1, BNC2, BOLA3, BORA, BPHL, BPIFC, BRCA1, BRCA2, BRD3OS, BRI3BP, BRINP1, BRIP1, BTBD19, BTBD2, BTBD3, BUB1, BUB1B, C10orf67, C11orf65, C11orf87, C12orf56, C12orf75, C12orf76, C14orf132, C14orf93, C18orf54, C1QTNF12, C1QTNF6, C1orf21, C1orf35, C1orf74, C21orf58, C3orf18, C4orf33, C5orf34, C5orf63, C6orf141, C7orf57, CA12, CA2, CA9, CABYR, CALCRL, CALHM6, CALM3, CALML3, CALML6, CAMK2A, CAMKK1, CAMP, CAMSAP2, CAP2, CAPG, CAPN12, CAPN3, CAPN6, CAPNS2, CAPRIN2, CARD10, CARD18, CARM1, CARS2, CASP1, CAV1, CAV2, CAVIN2, CAVIN3, CBLB, CBR1, CBX4, CBX8, CBY1, CC2D2A, CCBE1, CCDC102B, CCDC122, CCDC138, CCDC14, CCDC144A, CCDC15, CCDC150, CCDC167, CCDC18, CCDC191, CCDC3, CCDC34, CCDC51, CCDC74A, CCDC74B, CCDC78, CCDC8, CCDC80, CCDC88A, CCM2, CCN5, CCNA1, CCNA2, CCNB1, CCNB1IP1, CCNB2, CCND2, CCNF, CD109, CD164L2, CD1D, CD248, CD36, CD4, CD72, CD82, CD86, CDA, CDC20, CDC25A, CDC25B, CDC25C, CDC45, CDC6, CDCA2, CDCA3, CDCA4, CDCA5, CDCA7, CDCA7L, CDCA8, CDH13, CDH24, CDH3, CDH4, CDH8, CDHR1, CDIP1, CDK1, CDK5, CDK5R1, CDK6, CDKL2, CDKN2C, CDKN2D, CDNF, CDS1, CDT1, CEBPZOS, CEL, CELSR1, CELSR2, CENPA, CENPE, CENPF, CENPH, CENPI, CENPK, CENPM, CENPN, CENPP, CENPU, CENPW, CEP126, CEP128, CEP131, CEP152, CEP164, CEP170, CEP20, CEP250, CEP290, CEP44, CEP55, CEP57, CEP57L1, CEP78, CEP85L, CERCAM, CERK, CERS3, CERS6, CES2, CES3, CES4A, CETN2, CFAP144, CFAP20DC, CFAP251, CFAP263, CFAP300, CFAP57, CFAP68, CGB7, CHADL, CHAF1A, CHAF1B, CHCHD10, CHCHD6, CHD1L, CHEK1, CHEK2, CHLSN, CHRM3, CHST11, CHST3, CIART, CIBAR1, CIDEB, CIP2A, CISH, CIT, CITED4, CKAP2, CKAP2L, CKAP5, CKB, CKMT1A, CKMT1B, CKS1B, CKS2, CLBA1, CLCA2, CLCN1, CLCN2, CLIC3, CLIP4, CLMB, CLMP, CLSPN, CLSTN1, CLSTN2, CLTCL1, CLXN, CLYBL, CMBL, CMKLR2, CNGB1, CNIH1, CNN2, CNPY4, CNTLN, CNTN1, CNTNAP1, CNTNAP3, CNTNAP3B, CNTRL, COL13A1, COL16A1, COL17A1, COL18A1, COL21A1, COL23A1, COL4A1, COL4A2, COL4A5, COL4A6, COL5A1, COL5A2, COL5A3, COL7A1, COMMD6, COMMD8, COMT, COPG2, COQ3, COQ5, CORO1C, COTL1, COX11, COX18, COX8A, COXFA4L2, CPA4, CPAP, CPLANE2, CPOX, CPS1, CPT2, CRCT1, CREG2, CRIP2, CRISPLD1, CRLF1, CRMP1, CRNN, CROCC, CRTAP, CRTC1, CRYL1, CSAD, CSMD3, CSPG4, CSRNP3, CSTA, CTDSPL, CTNNBIP1, CTSC, CTSD, CTSH, CTSK, CUEDC2, CUL7, CUTC, CUX2, CWH43, CXCL14, CYB5D2, CYB5R1, CYB5R3, CYGB, CYP26B1, CYP27B1, CYP2S1, CYP2W1, CYP51A1, CYYR1, D2HGDH, DALRD3, DAPL1, DARS2, DBF4B, DBI, DBT, DCAF5, DCAKD, DCBLD1, DCBLD2, DCLRE1B, DCST2, DCTN3, DDB2, DDHD2, DDT, DDTL, DECR2, DEF6, DENND10, DEPDC1, DEPDC1B, DEPDC4, DEPDC7, DERA, DFFB, DGCR6, DGKA, DGLUCY, DGUOK, DHCR7, DHFR, DHRS1, DHRS11, DHRS4, DHRS4L2, DHTKD1, DHX57, DIAPH2, DIAPH3, DIPK1A, DKK3, DLC1, DLGAP5, DLK2, DLL1, DLX2, DLX5, DMKN, DMXL2, DNAAF5, DNAAF9, DNAH2, DNAI3, DNAJB13, DNAJB5, DNAJC4, DNASE1L1, DNASE1L3, DNASE2, DNMT3B, DNPH1, DOK4, DOK7, DPCD, DPH5, DPH6, DPYSL2, DRC1, DRC11, DRC9, DSC1, DSC2, DSC3, DSCAM, DSCC1, DSE, DSG1, DSG3, DSN1, DSP, DST, DTD1, DTD2, DTL, DTYMK, DUOX1, DUS2, DUSP18, DUSP19, DUSP6, DUSP7, DUSP9, DUT, DYNC2H1, DYNC2I1, DYNC2LI1, DYNLL1, DYNLT2B, DYRK3, DYSF, DZIP1, DZIP3, E2F1, E2F7, E2F8, EBP, EBPL, ECHDC3, ECI1, ECI2, ECM1, ECM2, EDAR, EDIL3, EDNRA, EEF2K, EFCAB10, EFCAB11, EFEMP1, EFHC1, EFHC2, EFNA3, EFNB1, EFS, EGFL6, EHBP1, EHHADH, EIF2AK4, EIF2D, EIF4A1, EIF5A2, ELAPOR2, ELAVL2, ELFN2, ELMO3, ELN, ELOVL4, ELOVL6, ELP1, EMB, EME1, EME2, EML2, EMP2, ENDOD1, ENDOG, ENTPD2, ENTPD3, ENTREP3, EOGT, EPB41L2, EPGN, EPHA1, EPHA3, EPHA8, EPN3, EPS8L2, ERAP2, ERCC1, ERCC2, ERCC6L, EREG, ERFE, ERI2, ERICH2, ERLIN1, ERMARD, ERMP1, ESCO2, ESD, ESPL1, ESPN, ESRP1, ESYT1, ETFB, ETHE1, ETNK2, ETV4, EVC, EVL, EVPL, EVPLL, EXO1, EXOC3L2, EXOC6B, EXTL2, EXTL3, EZH2, F12, F2R, FAABTP, FAAP24, FABP5, FADS1, FADS2, FADS6, FAH, FAHD2A, FAHD2B, FAM110C, FAM131A, FAM131C, FAM162A, FAM168A, FAM169A, FAM174A, FAM216A, FAM217B, FAM24B, FAM53B, FAM76A, FAM81A, FAM86B1, FAM86B2, FANCA, FANCB, FANCD2, FANCE, FANCG, FANCI, FAP, FAR1, FASN, FAT2, FBF1, FBL, FBLIM1, FBLN1, FBN2, FBXL2, FBXO15, FBXO17, FBXO27, FBXO4, FBXW9, FCN3, FCRLB, FDFT1, FDPS, FDXR, FETUB, FGD1, FGD3, FGF11, FGFBP1, FGFR3, FGFR4, FHL1, FHL3, FHOD1, FHOD3, FIBIN, FIGN, FIGNL1, FJX1, FKBP10, FKBP5, FKBP9, FKTN, FLG, FLNA, FLOT2, FLRT2, FLRT3, FLYWCH1, FLYWCH2, FMNL2, FN3KRP, FNDC10, FOLR3, FOXA2, FOXL1, FOXM1, FOXN1, FOXRED1, FPGT-TNNI3K, FRMD4B, FRMD5, FRRS1, FSCN1, FSD1L, FSIP2, FST, FSTL3, FSTL4, FUT1, FXYD3, FXYD5, FYB1, FYN, FZD6, G2E3, GAL3ST4, GALNS, GALNT1, GALNT11, GALNT13, GALNT2, GALNT6, GALT, GAMT, GANC, GAPDH, GAS2L1, GAS2L2, GAS2L3, GAS6, GASK1B, GATB, GATD3, GBP6, GCAT, GCHFR, GCLC, GCNT1, GCNT4, GCSAM, GCSH, GDPD2, GEN1, GET4, GFOD1, GGACT, GGCT, GGH, GINS1, GINS2, GINS4, GIT1, GJA1, GJA3, GJA5, GJB2, GJB3, GJB5, GJB6, GJC1, GJC2, GLG1, GLI3, GLI4, GLS2, GLTP, GM2A, GNAI1, GNAI2, GNAL, GNAO1, GNB1L, GNRHR, GOLGA6L10, GOLGA6L9, GOLGA8A, GOLGA8B, GOLGA8N, GOPC, GPAM, GPC1, GPC2, GPER1, GPI, GPNMB, GPR153, GPR155, GPR15LG, GPR68, GPSM2, GPT, GPX3, GPX8, GRAMD2A, GRB14, GREP1, GRIN3B, GRIP2, GRK5, GRN, GRTP1, GSDMC, GSDME, GSR, GSTA4, GSTK1, GSTO1, GSTO2, GSTP1, GSTT2B, GSTZ1, GTF2H3, GTF2H5, GTPBP3, GTSE1, GUCY2D, GXYLT2, GYS1, H1-1, H1-5, H2AC11, H2AC12, H2AC13, H2AC14, H2AC16, H2AC21, H2AC4, H2AC7, H2AC8, H2BC11, H2BC13, H2BC14, H2BC15, H2BC17, H2BC3, H2BC9, H3C1, H3C10, H3C11, H3C12, H3C13, H3C2, H3C3, H3C4, H3C7, H3C8, H4C1, H4C11, H4C13, H4C4, H4C6, H4C9, HACD1, HACD4, HACE1, HADHA, HADHB, HAS3, HASPIN, HAUS1, HAUS4, HAUS5, HAUS6, HCFC1R1, HCK, HDDC2, HEATR6, HEG1, HELLS, HEMK1, HEPHL1, HES2, HES5, HEY1, HFE, HHIPL1, HIBCH, HIRIP3, HJURP, HK1, HKDC1, HLA-DOB, HLA-DQB2, HLTF, HMBS, HMCES, HMGA2, HMGB2, HMGCR, HMGN3, HMGN5, HMMR, HNRNPA1, HNRNPA1L2, HNRNPA1L3, HNRNPA2B1, HOGA1, HOMER3, HOPX, HOXA1, HOXB7, HOXC13, HOXD10, HOXD8, HOXD9, HPCAL1, HPRT1, HR, HROB, HS2ST1, HS6ST2, HSD17B1, HSD17B8, HSD3B7, HSDL2, HSF2BP, HSPA4L, HSPB1, HSPG2, HTR7, HTRA1, HYAL1, HYAL3, HYCC1, IAH1, IARS2, ID3, IDH1, IDI1, IFFO2, IFI27L1, IFI27L2, IFITM10, IFNE, IFT122, IFT140, IFT172, IFT22, IFT54, IFT56, IFT80, IFT81, IGF2BP3, IGFBP2, IGFBP6, IGFBP7, IGFL2, IGSF3, IGSF8, IGSF9, IKBIP, IL11RA, IL17RE, IL18, IL1A, IL1B, IL1RAP, IL20RB, IL22RA1, IL31RA, IL33, IMMP2L, IMPA2, IMPACT, IMPDH1, IMPDH2, INCENP, INHA, INKA1, INKA2, INO80C, INPP5D, INPP5F, INSYN1, INSYN2B, INTS13, INTS6L, INTU, IPPK, IQCH, IQGAP3, IRAG1, IRAK1BP1, IRF5, IRF6, IRX4, ITGA6, ITGB1, ITGB1BP1, ITGB3BP, ITGB4, IVL, IZUMO4, JAG2, JARID2, JMJD7, JMJD7-PLA2G4B, JOSD2, JPH2, KANK4, KAT2A, KAT2B, KATNAL1, KATNB1, KCNAB2, KCNG1, KCNJ1, KCNJ15, KCNJ5, KCNK6, KCNK7, KCP, KCTD1, KCTD12, KCTD15, KCTD18, KCTD7, KDM1B, KDM4D, KHK, KIAA0825, KICS2, KIF11, KIF13A, KIF14, KIF15, KIF16B, KIF17, KIF18A, KIF18B, KIF20A, KIF20B, KIF22, KIF23, KIF24, KIF26A, KIF2C, KIF3A, KIF4A, KIFC1, KIFC2, KIRREL1, KLC1, KLC3, KLF12, KLF13, KLF7, KLF8, KLHDC8B, KLHL17, KLHL27, KLHL3, KLHL30, KLHL42, KLK10, KLK12, KLK13, KLK5, KLK6, KLK7, KLK8, KLK9, KLRG2, KNL1, KNSTRN, KNTC1, KREMEN2, KRT1, KRT10, KRT14, KRT15, KRT16, KRT17, KRT24, KRT31, KRT5, KRT6A, KRT6B, KRT6C, KRT75, KRTDAP, KYAT1, LAD1, LAMA1, LAMA3, LAMA5, LAMB1, LAMTOR4, LANCL1, LARGE2, LCLAT1, LDAH, LDB1, LDHA, LDHB, LEMD1, LENG8, LEP, LEPR, LETM2, LETMD1, LFNG, LGALS7, LGALS7B, LGALS9B, LGALS9C, LGI3, LGR4, LHB, LHPP, LIAS, LIG1, LIN9, LIPA, LIPG, LIPK, LIX1L, LLGL1, LMLN, LMNB1, LMNTD2, LNPEP, LNPK, LOX, LOXL1, LOXL2, LPAR3, LPAR5, LPCAT2, LPIN3, LRAT, LRBA, LRFN4, LRP1, LRP11, LRP2BP, LRP4, LRP8, LRRC20, LRRC28, LRRC45, LRRC75B, LRRC8C, LRRK2, LSM2, LSM4, LSS, LTA4H, LTB4R, LTB4R2, LTBP2, LTBP4, LYLDT1, LYPD3, LYPLAL1, LYRM7, LYSMD4, LZTS1, MACIR, MAD2L1, MAGED1, MAMDC2, MAN1B1, MAN2A1, MANEA, MAOA, MAOB, MAP2K6, MAP3K20, MAP3K6, MAP3K7CL, MAP4, MAP4K2, MAP7D2, MAP7D3, MAPDA, MAPK10, MAPK11, MAPK12, MAPK13, MAPK15, MAPKAPK3, MAPKBP1, MARK1, MARVELD1, MATCAP1, MATN2, MBLAC2, MBNL3, MBOAT2, MCAM, MCC, MCHR1, MCM10, MCM2, MCM4, MCM5, MCM6, MCMDC2, MCOLN3, MDFI, MDFIC, MDGA1, ME1, MEAK7, MECR, MEGF6, MELK, MEST, METAP1, METAP1D, METRN, METTL15, METTL26, METTL5, METTL8, MFAP2, MFAP5, MFGE8, MFNG, MFSD2A, MGMT, MGST3, MIB2, MICAL2, MICALL1, MICALL2, MICOS13, MIDEAS, MIF, MIF4GD, MIPEP, MIS18A, MKI67, MKNK1, MKNK2, MKS1, MLF2, MLKL, MLLT11, MMAB, MMACHC, MMP14, MMP2, MMP28, MMRN2, MMS19, MMS22L, MN1, MND1, MNS1, MNT, MOB3A, MOB3C, MOCS2, MOK, MORN4, MOSPD2, MOV10, MPHOSPH9, MPP1, MPP7, MPST, MPV17, MPV17L, MRC2, MRGPRF, MRGPRX3, MRI1, MRNIP, MROH6, MRPL11, MRPL13, MRPL16, MRPL23, MRPL37, MRPL40, MRPL45, MRPS25, MRPS34, MSH2, MSH5, MSMO1, MSRB2, MST1, MT2A, MTA1, MTBP, MTCL2, MTHFD1, MTIF2, MTSS2, MTX3, MUC19, MVD, MVK, MXRA5, MXRA7, MYBL1, MYBL2, MYC, MYH10, MYH15, MYL5, MYL6B, MYLK, MYO15A, MYO18A, MYO19, MYO3B, MYO5A, MYOM3, MYORG, MYOT, MZT1, MZT2A, MZT2B, NAA38, NAALADL1, NAB2, NAGS, NAP1L4, NAT14, NAV1, NBEAL2, NCALD, NCAPD2, NCAPG, NCAPG2, NCAPH, NCF1, NCKAP5, NCS1, NDC1, NDC80, NDE1, NDFIP2, NDRG3, NDST1, NDUFA10, NDUFA8, NDUFB10, NDUFB7, NDUFS4, NDUFS5, NDUFS7, NDUFV1, NECTIN1, NEDD8, NEFL, NEIL1, NEIL3, NEK2, NEMP1, NEMP2, NET1, NETO2, NFASC, NFATC4, NFS1, NGEF, NGFR, NHERF1, NHLH2, NHLRC3, NHSL1, NICN1, NID1, NIPAL4, NIPSNAP1, NIPSNAP2, NIPSNAP3A, NIT2, NKPD1, NLGN4X, NLRP1, NLRX1, NME3, NME4, NME5, NME7, NMNAT3, NMRK1, NMU, NNT, NOA1, NOB1, NOD1, NOD2, NOL3, NOS1, NOTCH1, NOTCH3, NPEPL1, NPHP1, NPHP4, NPIPA7, NPL, NPM3, NPR3, NQO1, NRBP2, NREP, NRM, NRP1, NRSN2, NSD2, NSMCE1, NSRP1, NT5DC2, NT5DC3, NT5E, NT5M, NTF4, NTHL1, NTM, NTSR1, NUBPL, NUCKS1, NUDT1, NUDT14, NUDT16L1, NUDT18, NUDT2, NUDT3, NUDT6, NUDT7, NUDT8, NUF2, NUP37, NUP62CL, NUSAP1, NXN, NXPE3, NYNRIN, OBSCN, OIP5, OLAH, OLFML2A, OLR1, ONECUT3, OPLAH, ORAI3, ORC1, ORC6, OSBP2, OSBPL1A, OSBPL3, OSBPL5, OSBPL6, OSCP1, OSGEPL1, OTOP3, OXCT1, P2RX5, P2RX6, P2RX7, P2RY1, P2RY2, P2RY6, P3H1, P3H2, P3H3, P3H4, P4HA2, PAAF1, PACSIN3, PADI3, PAFAH1B3, PAK6, PALMD, PAMR1, PAN2, PANK1, PAQR4, PAQR5, PAQR6, PAQR7, PARD6G, PARPBP, PASK, PBDC1, PBK, PBX3, PCBP4, PCCB, PCDH7, PCDHAC2, PCED1B, PCLAF, PCNT, PCSK1, PCSK4, PCSK9, PCYOX1, PCYOX1L, PCYT1B, PCYT2, PDCD1LG2, PDCD4, PDE4DIP, PDGFC, PDK1, PDLIM1, PDLIM7, PDPN, PDZD11, PDZD2, PDZD4, PEAR1, PECR, PEMT, PER1, PER2, PERP, PEX10, PEX11G, PEX3, PEX6, PFKFB4, PFKM, PFN2, PGAM1, PGAP1, PGAP2, PGK1, PGLYRP3, PGM1, PHEX, PHF19, PHF7, PHGDH, PHKA2, PHLDA1, PHLDB1, PHPT1, PHTF2, PHYHD1, PHYHIP, PI4K2B, PIAS3, PIDD1, PIF1, PIGB, PIGV, PIGX, PIGZ, PIK3C2G, PIK3R1, PIMREG, PINLYP, PIP4P2, PIP5KL1, PIR, PITPNM2, PITPNM3, PITX1, PITX2, PJVK, PKIB, PKMYT1, PKP1, PKP2, PKP3, PLA2G12A, PLA2G3, PLA2G4B, PLA2G4D, PLA2G4E, PLA2G4F, PLAC1, PLCB3, PLCD1, PLCD4, PLCG1, PLCH2, PLD1, PLD3, PLEC, PLEK2, PLEKHA2, PLEKHG5, PLEKHH3, PLEKHN1, PLIN4, PLK1, PLK3, PLK4, PLLP, PLOD1, PLOD3, PLP2, PLS3, PLTP, PLXNB1, PLXNB3, PMFBP1, PMM1, PMPCA, PMVK, PNCK, PNLIPRP3, PNMA8A, PNPLA1, PNPLA3, PNPLA4, POC1A, PODNL1, POGLUT2, POGLUT3, POLD1, POLE2, POLH, POLQ, POLR2J3, POLR3G, POLR3GL, POMT1, POP1, PORCN, POT1, POU3F1, PPARGC1B, PPAT, PPFIA4, PPFIBP1, PPIH, PPIL3, PPM1J, PPM1M, PPOX, PPP1R13L, PPP1R14A, PPP1R14C, PPP1R1C, PPP2R2B, PPP2R2C, PPP2R5D, PPT2, PRAC1, PRAC2, PRADC1, PRC1, PRDX2, PRDX3, PRDX5, PRDX6, PRELID3A, PRICKLE1, PRICKLE2, PRICKLE3, PRICKLE4, PRIM1, PRKAB2, PRKCQ, PRKG2, PRKN, PRKX, PRMT3, PRMT8, PRNP, PROC, PROCA1, PROCR, PRODH, PROM2, PROSER3, PRPH, PRRT1, PRRT4, PRSS53, PRTFDC1, PRXL2A, PSAT1, PSD3, PSG5, PSMC3IP, PSMG1, PSPH, PSRC1, PSTPIP1, PTAFR, PTCD2, PTDSS2, PTGER4, PTGFRN, PTGR1, PTGR2, PTGS1, PTHLH, PTK6, PTK7, PTPDC1, PTPN13, PTPN14, PTPN20, PTPRE, PTPRF, PTPRO, PTPRQ, PTPRZ1, PTTG1, PWP2, PXMP4, PYCARD, PYGB, PYGL, QDPR, QPCTL, QPRT, QTGAL, RAB13, RAB26, RAB29, RAB36, RAB38, RAB3D, RAB7B, RABGGTA, RABL2A, RAC2, RAC3, RACGAP1, RAD51, RAD51AP1, RAD51B, RAD51C, RAD54B, RAD54L, RAD9A, RADX, RAET1E, RAET1G, RAG1, RAP1GDS1, RAPGEF3, RAPGEF4, RAPGEFL1, RASA3, RASA4, RASSF6, RAVER2, RBBP8NL, RBFA, RBL1, RBM20, RBM41, RBM43, RBMS3, RCOR2, RDM1, RDX, REC8, RECQL, RECQL4, REEP2, REEP4, RETSAT, REX1BD, RFC3, RFC4, RFC5, RFTN1, RGPD2, RGS14, RGS2, RGS20, RHBDL1, RHCG, RHOBTB1, RHOBTB2, RHOBTB3, RHOD, RHOH, RIDA, RILPL1, RIMS3, RIN1, RMDN1, RMI2, RMND1, RNASEH2A, RNF125, RNF128, RNF215, RNF32, RNH1, RNPEP, ROGDI, ROM1, ROS1, RP1, RP1L1, RPA1, RPA3, RPGRIP1L, RPL12, RPL28, RPL29, RPL3, RPL36A, RPL4, RPP25L, RPS21, RPS3, RPSA, RPSA2, RRAS, RRM1, RRM2, RSU1, RTCA, RTL8A, RTL8B, RTL8C, RTN4IP1, RTN4R, RTN4RL1, RUMY1, RUMY2, RUMY3, RUMY4, RUNDC3B, RXRA, RYR1, S100A12, S100A14, S100A2, S100A3, S100A8, S100A9, S1PR5, SAAL1, SACK1A, SACK1B, SACK1C, SACK1D, SACK1F, SAPCD2, SASS6, SAXO2, SAXO3, SBSN, SCARB1, SCD, SCEL, SCHIP1, SCLT1, SCN2A, SCN2B, SCN4B, SCN9A, SCPEP1, SCRN2, SCRN3, SDC1, SDHAF3, SDHAF4, SDK2, SDR9C7, SEC22C, SEC23A, SEC31B, SELENON, SELENOW, SEMA3A, SEMA3D, SEMA3F, SEMA4F, SERPINB13, SERPINB5, SERPINE1, SERPINF1, SESN3, SFN, SFRP1, SFXN3, SGCB, SGCE, SGO1, SGO2, SGTB, SH3BGRL, SH3BP1, SH3GL3, SH3PXD2A, SH3RF2, SH3TC1, SHANK3, SHC1, SHCBP1, SHMT1, SIAE, SIGMAR1, SIK1, SIRPB2, SIRT2, SIRT3, SIRT5, SKA1, SKA2, SKA3, SKIC3, SKP2, SLAMF9, SLC10A6, SLC13A5, SLC16A1, SLC16A4, SLC16A7, SLC1A3, SLC20A1, SLC20A2, SLC22A15, SLC24A1, SLC25A1, SLC25A10, SLC25A15, SLC25A42, SLC25A43, SLC25A5, SLC26A6, SLC27A3, SLC27A5, SLC29A2, SLC2A1, SLC2A11, SLC2A3, SLC2A4RG, SLC2A9, SLC33A2, SLC34A1, SLC35B4, SLC35D1, SLC35E3, SLC35F3, SLC35F4, SLC35G1, SLC37A2, SLC38A1, SLC38A2, SLC38A4, SLC38A5, SLC39A11, SLC39A2, SLC39A4, SLC44A1, SLC47A1, SLC47A2, SLC4A3, SLC4A7, SLC52A1, SLC67A1, SLC6A11, SLC6A15, SLC6A8, SLC7A11, SLC7A4, SLC7A5, SLC7A8, SLC8A1, SLF1, SLIT3, SLITRK6, SMARCD2, SMC2, SMC4, SMC6, SMIM3, SMIM30, SMO, SMTN, SMYD2, SMYD3, SNAI2, SNCA, SNCB, SNN, SNORC, SNRNP25, SNRPD2, SNUPN, SNX10, SNX24, SNX7, SOWAHC, SOX12, SOX15, SOX6, SOX7, SPACA9, SPAG17, SPAG5, SPAG8, SPARC, SPATA17, SPATA18, SPATA20, SPATS2, SPC24, SPC25, SPDL1, SPEG, SPESP1, SPIN4, SPINK5, SPINK6, SPINK7, SPRR1A, SPRR1B, SPRR2A, SPRR2D, SPRYD7, SPTLC3, SQLE, SRD5A1, SREBF1, SREBF2, SREK1IP1, SRGAP2C, SRGAP3, SRPX, SRR, SSBP2, SSC4D, SSH1, SSH3, SSX2IP, ST3GAL5, ST6GALNAC2, STAR, STARD4, STARD5, STARD9, STC1, STC2, STIL, STK17A, STK32A, STK33, STMN1, STON2, STRADA, STRIP2, STUB1, STX16, STX1B, STX2, STX8, STXBP1, SUCLG2, SUGCT, SULF1, SULT1A1, SULT1E1, SUMF2, SUV39H1, SV2A, SYK, SYNC, SYNE3, SYT12, SYT5, SYT8, SYTL1, TACC3, TAGLN3, TAMM41, TANC2, TARBP1, TARS2, TBC1D14, TBC1D19, TBC1D2, TBC1D31, TBC1D32, TBC1D5, TBCD, TBCE, TCAIM, TCF19, TCF4, TCFL5, TCP11L1, TCTN2, TDRD5, TECR, TEDC1, TEDC2, TEF, TENM2, TENT5B, TESMIN, TGFB1, TGFB1I1, TGFBI, TGFBR2, TGFBR3L, TGM1, TGM3, TH, THAP8, THBD, THBS2, THBS3, THBS4, THNSL1, THOC3, THSD1, THSD4, THYN1, TICRR, TIPE1, TIPE3, TK1, TKFC, TKT, TLCD2, TLN2, TM7SF3, TMC7, TMEM107, TMEM117, TMEM120B, TMEM131L, TMEM134, TMEM141, TMEM143, TMEM14A, TMEM154, TMEM17, TMEM175, TMEM187, TMEM191B, TMEM191C, TMEM204, TMEM218, TMEM231, TMEM237, TMEM25, TMEM254, TMEM255B, TMEM256, TMEM40, TMEM42, TMEM59L, TMEM63C, TMEM67, TMEM79, TMEM91, TMEM97, TMPRSS11E, TMPRSS11F, TMSB10, TMSB15B, TMTC3, TNFRSF25, TNFSF9, TNIK, TNK2, TNNI2, TNNT1, TNNT2, TNS2, TNS4, TONSL, TOP1MT, TOP2A, TOP6BL, TP53AIP1, TP53I3, TP53TG3D, TP63, TP73, TPD52L1, TPGS2, TPM2, TPRG1, TPX2, TRABD2A, TRAIP, TRAP1, TRAPPC1, TREH, TREM1, TREM2, TRERF1, TRIB3, TRIM46, TRIM59, TRIM6, TRIM66, TRIM7, TRIP13, TRNP1, TROAP, TRPC1, TRPC6, TRUB1, TSC22D3, TSKU, TSPAN10, TSPAN4, TSPAN7, TSPO, TTC12, TTC7B, TTK, TTL, TTLL11, TTLL12, TTLL3, TTYH2, TUBAL3, TUBB6, TUBG2, TUBGCP5, TUSC3, TXN2, TXNDC17, TXNRD3, TYMS, TYSND1, UBA6, UBAC1, UBE2C, UBE2S, UBE2T, UBE3D, UBL4A, UBTF, UCK2, UCN2, UGT1A7, UGT2B7, UHRF1, ULBP2, ULBP3, ULK2, UNC13D, UNC45A, UNC5B, UNG, UPF3A, UPK1B, UPP1, UQCC5, UQCRC1, UQCRH, USH1G, VANGL1, VARS1, VARS2, VAV2, VAV3, VCAN, VCF2, VDAC3, VEGFB, VPS26B, VRK1, VSIG10L, VSNL1, VWDE, WAS, WASF2, WASHC3, WDFY2, WDHD1, WDR27, WDR31, WDR35, WDR41, WDR47, WDR54, WDR62, WDR76, WDR91, WFDC5, WNK1, WNT10A, WNT2B, WNT7A, WNT9A, WSCD2, XDH, XG, XPNPEP3, XRCC2, XRCC3, XTBD1, YIF1B, ZBED2, ZC3HAV1L, ZC4H2, ZDHHC12, ZFP64, ZFP69, ZFYVE21, ZFYVE9, ZGRF1, ZHX3, ZMYM1, ZMYM3, ZNF18, ZNF185, ZNF215, ZNF25, ZNF367, ZNF404, ZNF449, ZNF462, ZNF487, ZNF488, ZNF512B, ZNF519, ZNF581, ZNF589, ZNF658, ZNF699, ZNF732, ZNF750, ZNF839, ZNF846, ZNF883, ZP3, ZRANB3, ZWILCH, ZWINT
